Gene lists read by software from the paper's tables and supplementary files (Rummagene). Names were converted to human gene symbols, whatever the organism studied; row order is not kept.

Genes (10): BCL2, CDKN1A, EGR1, ESR1, JUN, MSH2, PRKCA, STAT1, TP73, WT1
Column: ijo-43-02-0383.pdf-4-Gene_symbol

Paper: PMC3775581
